Paper: PMC8585984
Source: Rummagene, which extracts columns of genes from supplementary tables. Genes are given as human symbols even where the study used another organism, and not in the table's order.

Column: Table4.XLSX-Sheet1-Gene_Symbol
Caption: Click here for additional data file
Genes (20): MAPK8 GFPT1 DCBLD2 IKZF2 ITPRIPL2 PSD3 CREBBP TCF7L2 UBE2D1 ZCCHC14 INPP4A PDS5A GRPEL2 MYC CCNYL1 SCYL2 DYRK2 ARFGEF3 ONECUT2 RSBN1
